Paper: PMC4419354
Source: Rummagene, which extracts columns of genes from supplementary tables. Genes are given as human symbols even where the study used another organism, and not in the table's order.

Column: supp_jem.20142235_JEM_20142235_DataS1.xlsx-P_0_05_all_genes_36hr_St_Vs_WSS-Dataset_S1_Differential_gene_expression_analysis_at_6_and_36_h_of_static_culture_or_WSS
Caption: Supplemental Material
Genes (1551): SLC19A1 GABRB3 MNS1 EIF4G2 CD83 SEMA7A POGLUT2 TDRKH VEZT XPR1 SMYD3 TMED3 SLC50A1 BRCA1 PPIL1 FSTL4 APBA2 ELMO1 NTNG1 RPS15 PUS10 MKI67 VSTM2A GREB1 DROSHA PPM1E DBP THBD SCRIB MAPKAPK3 ING4 ZFHX3 FNDC5 GDAP1 JDP2 ADA ATP6V1H GSS YPEL3 TIA1 SRSF11 CCDC124 PRMT2 CHEK2 FNBP1 COX7A2L TNS3 CRYZ ABCG5 ISL1 XPO5 RBMS2 MAPT RASL12 PSMC3IP NEUROG2 PLPP2 SEL1L SEC61B CSRP2 PPP1R10 RUNDC3B CLSPN P2RY1 MTMR11 PSMF1 ST8SIA4 FBXL12 KIF3C NCAN PSMC5 STX8 HIF3A GPR85 IMPA2 MPI RPL27A ST6GALNAC6 MTF1 PTPDC1 ATP6V0D1 KATNB1 REV1 MPP3 RPL22 POMP PCNP VLDLR NAPA PGK1 EPHA7 ENPP1 CUL2 HOXD9 CAND1 EGR2 GNG2 SETD5 ATP6V0B ABCC5 DYRK3 PITX3 PTPRN RAB21 BRMS1 SUGP2 IL24 NXPH1 NXF1 TFPI IRF1 HIGD1A KDM3A CHCHD4 GPC3 AKAP6 TRIM25 CLGN EXOC3 ZFP41 FOXP2 SQSTM1 DYRK2 ENO1 CHN2 DNMT1 LIMS2 HACD3 NQO2 HOXD10 ATG2A AKAP7 SMARCE1 ESRRG ARL4C PEX16 CDR2L RIPK3 STMN2 HAP1 RBPMS PPP2R3A KDELR3 LUZP2 USE1 WASHC3 LOXL1 LONRF1 SLC2A3 TBC1D25 NXPH4 PCOLCE NPY MMP24 SUMO3 ARL8A STX17 RPA1 OLFM1 DGCR8 INA NFATC4 NME1 PSMC2 DLK1 CCAR1 VEGFC ZSWIM4 TAGLN3 SERPING1 SRM XPNPEP1 NPR3 NUBP2 CADPS KHK ALDH1A3 FLVCR1 GPRASP1 WNT7A H2AJ TCP1 PIDD1 LYRM2 CXCL13 EGFL8 USP3 SV2A ATG9B NSMAF MVB12A PTPRE SIPA1L2 GNAI1 RBM4 TIAM1 FBXO34 KIF4A INSIG1 AP3M2 AAAS FJX1 SLC25A44 EDEM2 RRAGD CDH3 CCNF YLPM1 MRPL35 ZC3H14 MDFIC C1QTNF3 MRPL20 CHMP7 NRTN TTC23 CARS2 ACP1 PPP2R5D AHI1 FOXC1 NUPR1 UHRF2 PTF1A VPS33A IDS SPATA13 ADAMTSL5 SNX3 HAUS7 SLC4A3 USP2 SLC10A4 PDGFC PRR13 CXXC5 DMRT3 ECH1 RASSF2 RGL1 GNG8 PDZD11 CCDC90B C2CD2L ELMO2 MAP3K11 NARF METTL9 KIF1B ONECUT2 RASD2 NEFM BABAM2 ELAVL3 SFXN2 COQ3 TBC1D15 IGF1 GSC CNTN1 CPNE2 POFUT2 GADD45G PACSIN3 FASTK PEX7 CMTM5 CIB2 LRRC8D FBXO27 GSTM2 HNRNPA2B1 RAB9A GOLPH3L LHX4 PSMB10 PGBD1 DPM1 SSTR2 RAB11FIP4 GINS3 COPE DAB2 GM2A RERG PFKP TFB1M MYCBP2 SLC8A1 ADAMTS18 BLCAP TERF2IP NNAT OLFML1 HEXIM2 PAQR7 BCL6 IGFBP2 FZD3 TRIM36 COL1A2 SNX25 AHNAK HEXB TRAF4 TPGS1 ACTL6B SEC24D AKT3 CAMK2B VTI1A CC2D2A NEK1 PGF IP6K1 G3BP2 MCU CD151 FOXD1 FAM117B CDC42SE1 CIAPIN1 ADCYAP1 MRPL54 ACOT1 RIN2 P4HA2 PLPP4 C1QTNF12 ALDH6A1 ATOX1 VEGFA CH25H IL17RC LGI2 GGCX TMEM130 CNP WDR45B ARFRP1 MTOR GUCY1A1 MKRN1 IARS2 SNURF MID2 GMPPA PBX2 CPQ LOX LMAN1 ADM FBXO41 FLYWCH2 CDC14B ETS2 HINT3 ARHGAP29 RAB9B CRTAP DYNC1H1 RHOQ ERRFI1 YIPF3 SLC35E3 GPCPD1 ANKRD12 HTRA3 COBLL1 HES1 GAS2L3 MIF SYT1 SPRY3 SFRP1 CALML4 HES5 TTLL1 FBXO10 GLDC ZFHX2 TERF2 LRRC49 TCEAL5 SCAMP5 GPN2 PDGFRA ENO2 APCDD1 BCL11A WIPI2 EID2 SPCS3 DENND6B UBE2N CEBPG TNNC2 SIAH2 PRKD2 TNFAIP3 ABHD14B TPR PIK3R1 ANGPTL6 ZBTB45 GYG1 MGST3 SLC16A3 HPS1 FGF12 RGS7 ULK1 TMEM39A KATNAL1 MOXD1 ACTN2 EIPR1 CAMK1 CASP4 CCNG1 RTN2 ARG1 SALL2 RGS12 NDUFA11 VIT MLLT11 BARX1 CDK5R1 RAB6B RNF114 ZNF496 NT5DC2 QRSL1 SPAG4 ST6GALNAC2 RORA TBL2 LDLRAD3 RUNDC3A STAC2 STK4 COPS7B RGS10 ISLR RNF145 AHCY SRRT MAP1LC3A HIPK2 ACOT11 SSPN AKIRIN1 DCUN1D4 DOLPP1 FAF1 PDGFRL STK17B DIDO1 CPEB3 ECD CERCAM LARP6 PRRC1 COMMD2 ANXA4 TAF13 SVOP H4C14 FXN WDR6 SMUG1 PYY TMTC4 LRRN3 NEDD8 PRKRIP1 RPL18A ASPH DMRTA2 PTX3 MTA3 MED27 DENND3 DUSP4 PPP2R2B NNMT HDDC2 IFT27 ENTPD4 MTUS1 NUDT21 CHD6 DOK1 NOL3 PKM TMEFF1 NAP1L5 RPS27L NTS TTC8 PIK3R3 MYO5A ERCC5 FAM171A2 CDKN1A CRLS1 NME4 CYP51A1 ARAP2 RWDD1 NDUFAB1 RPS24 OPRL1 KLF9 DAPK1 CPLX1 PDK3 GPR137B RPAP2 VPS53 PABPC4 MIDN LXN NID2 PDE4DIP RNF40 NOTUM TTYH3 TULP1 FBXO3 ALDOA SRRM2 GHR ARF4 SLC24A3 BUB3 GIT2 TMEM97 GSPT2 CORO1A RTN1 LIMK1 RIMS2 RAPGEF1 TBXA2R COL3A1 NIPAL1 DPYSL5 GTF2H1 NUP58 PPP1R3B GDI1 CCDC92 CLSTN3 GPM6A NSG2 RP9 TMEM9 PAM16 EEF1A2 PITPNM2 EME2 PTPN5 ARSA BOK CYP27A1 GTF2H4 APBA3 CPT2 BCAT1 HRC H4C12 ADAMTS1 CITED2 DNAJC6 VDAC2 MFAP2 ODF2 CTSZ MARK3 CSMD3 NKX2-2 TBC1D2 ANTXR1 TMEM198 RABL2A DGKQ HERPUD2 PLOD2 ARL2BP TRIM2 SCD5 DLX1 DTX1 PACSIN2 ATL2 TMEM9B APH1A IQSEC3 ADAMTS8 TBC1D9 ROBO2 FOXRED1 GYPC ZFP36L1 SEMA4A GDF1 TRIB3 ATG5 RAPGEF2 POLR2L RC3H2 POLR2J PPARGC1B GPR21 NACA BTBD10 KIF5A POLG2 PDE1B GRIP1 RUSC2 TRAPPC6A NRBP2 ASTN1 TPT1 FZD10 RELN IFITM3 STMN1 SCN3A PDRG1 NEURL1 LRRC1 BRD9 PMP22 ACOT13 ASCC1 MME DPYSL2 KIF5C EGLN3 KCNG2 HPCAL1 SRD5A1 GTF3C5 SNCG LINGO1 SPC25 ACSL4 HSPB6 PEA15 NGFR RGS16 KDM6B FOXC2 SNN IRGM EBNA1BP2 RRP1B SLC16A9 GADD45B GPC2 CTNNA2 ART3 INSM1 PLA2G15 ZMAT4 KLHL41 ACSL6 HERC2 FBXO36 SBK1 FEM1C SH3GLB1 E2F2 FKBP7 JPH3 HEATR1 AMOTL2 SRA1 MRPL23 RPL28 ARL1 DNAJB6 GRHPR ECEL1 GSTA4 SPTLC1 SYT13 HMCN1 SOX21 LONP1 FLRT2 KCTD20 SNX5 GATAD1 RBBP9 TRAFD1 BEX2 VKORC1 PGAM5 RALGPS1 USP29 PCDHA7 RNFT2 PLP1 SLC22A17 SPAST UCK1 PCSK4 XBP1 C2 SLC17A6 COPG1 TENT2 PRICKLE1 KCNA6 PIGL PTPRO BST2 ALG2 HNRNPM MACF1 IL11 SORT1 SEC11C PRKD3 MSX1 TMEM208 SLX1B CEP89 STARD5 WDSUB1 FKBP11 RAMP3 SLCO2B1 RFX4 PRMT6 MKRN2 CADM1 KRIT1 PEX11A TSN MIEF2 SLC25A10 MRPL24 PRDX2 CDC42EP3 ANK3 CYTH2 VEGFB IFT20 RALYL EIF4A2 TBX2 ALDH4A1 CDK2 USF2 SLC37A4 TRIM27 FBXO30 JMJD6 SUCLG2 STC2 SMG7 COL4A2 MARVELD1 TMEM65 MYL11 RFXAP SEC16B SEMA5B CLTB ITGA11 SPSB1 CEBPD MTMR14 PFKFB2 NAP1L1 SIVA1 KLHL8 ARFGEF1 RPS27A CYP7B1 AS3MT CMTM7 BACE2 FCGRT AMPH ANKZF1 RET COL16A1 APOE MTHFD1 TCF15 CACHD1 DCXR TMEM62 CHST3 NAGA NDUFB2 GTSE1 TIMM44 RBCK1 NASP GOLT1B USP4 NRF1 PRUNE1 PPP6R1 RRAS BCL2 OGN CHRNB2 H2BC3 CHL1 SYNCRIP DAB1 RAD54L NTRK3 TRRAP PDLIM3 CRISPLD2 ZFP3 ESPN PGAM1 NETO2 DCX HSPA2 HIF1A PLCE1 IL20RB PTS MRAS SMPD3 ZFPM2 RFC3 GABARAPL2 EEF2 SMARCC2 MAST1 SLC39A6 SNX1 TCF21 SNX21 S100A14 SUPT5H ACP2 KALRN RCOR2 RAPSN CUL4A B3GAT1 PPP1R14A WWP2 ABHD4 IL33 RBM39 APOA2 FHL1 MATN4 NDUFS4 MARK1 SH3TC2 IMMP2L CD47 NDRG2 U2AF2 GPR149 NOC3L SLC29A4 CCND3 SLC14A1 IRF6 GNG3 PRPF19 SRGAP3 NRXN2 ATP6V1B2 FIGN BNIP1 KLHDC4 PTPN11 DAP PNPO SCAP NADK NGF CXADR GTF2F1 LY6S NELFCD GATA6 PMM2 CHTF18 SGIP1 OXA1L NRCAM ST3GAL1 FIBCD1 ZCCHC17 POLG KDELR2 PHLDA2 PLCL2 TGFB2 RGS4 TRIM71 CDK5 ANKRD13A MTIF3 TECR TRNAU1AP H3C3 C1QTNF4 ATP6V0A1 SCARA3 GRAMD1B AMFR ACTB MDM2 CSNK1D USP22 PTPRK DNAJB4 SLC6A6 PSME3 TOB1 RABAC1 DCN KCNK1 PPP1R15B GART SPON2 SAP30BP EI24 MED19 ENO3 KNDC1 PHF10 SP5 LNX2 TMOD2 PYGL NFATC1 SLC7A2 ADH1A DENND2B TRAM1 FBXO16 SULF1 GABBR1 POLI SHROOM2 SEC14L2 STMN3 GPRC5C EFNB1 NDUFA5 MDK NMNAT2 RCSD1 SH3GL2 TAOK1 STC1 BMP4 GUCY1B1 HDAC11 USP20 SOX10 GPNMB FOXB1 TRPC4AP LMTK1 TRADD AEN PDLIM2 MPRIP AVPI1 ANKRD40 PAOX NCS1 BNIP3L CKAP2 EIF4E3 COX4I2 PTPN14 RBM24 NOSIP ELN NTN3 CD200 RXRA KLC1 FEZ1 TMED8 MTPAP SLC12A2 ANK2 CSTB WNT2 ADAM10 ALDOC PYCR1 RNF138 IFT172 ANKRA2 BRIX1 LRPPRC DCT MBNL1 HES6 CENPT GNAO1 ECI2 UCHL1 ANKRD37 ZHX3 ALG9 COL9A3 RAD23A KIF3A GCK SLC2A10 DOCK10 CCNG2 LSM6 LMF1 NAA40 ADAT2 PSD2 NOD1 ADH7 NUP93 TEX9 GUCA1A EPHA3 SWAP70 RRM2 HECTD2 MRPL15 P3H1 NENF ST6GALNAC5 APIP DUSP11 TRMT2B BMP1 PAK1 FSTL1 CEP120 MCF2L HPCA SLC25A25 AIFM2 SHISA4 NEUROD2 MREG SLC16A6 KLF13 PDLIM4 CEMIP2 ASH2L WNT4 POLD4 KIT CCND1 CKLF FHOD1 DNAJB9 SLC44A2 UBA7 TAF12 ELOVL4 CPNE8 RARRES2 GDI2 PRDX4 SAMD10 RARB B3GNT9 GAA SOX14 FGF21 AMDHD2 SHMT2 YBX3 CELF4 GLT8D1 POLR1C PRICKLE3 PPIL6 DLG5 METTL21A ICA1 E2F5 DLGAP1 POU6F1 MAPK11 HS2ST1 PHACTR1 DHX37 PCP4L1 CXCL1 GATD1 CTNND2 TTBK1 PIK3IP1 PRPH GZF1 PLK2 ELAC1 TMED1 IARS1 THYN1 TSPAN7 CRMP1 ASNSD1 IGFBP5 FABP5 UBE2D3 RPL29 IGFBPL1 E2F3 CREBBP LZTS3 SYCE2 COL14A1 CALU MBOAT2 ELAVL2 GPR45 GPX7 PITPNA TOP1MT GRIA3 STX1A CST3 NSD2 NCOR1 DNAJC7 ARHGAP8 EMC4 TSC22D1 PMP2 CBR3 MAPRE2 FBLIM1 GAP43 RFESD SEC22A ALDH1L2 IMP3 EIF4EBP1 TWIST1 SYN1 GTPBP2 CTPS2 SNAI2 RASL11B SNRPA MAP2K2 ACOT7 RPL30 DKK3 RLN1 SCRN1 EIF4B BTBD2 IGF2BP1 ASPSCR1 WDR89 STBD1 SPSB2 WDR17 NELL2 ADAT1 TAF9B WSCD1 VAT1L HBP1 PIGA LCK FAM162A TAF1D TEX264 PSMD2 GLB1 COL8A2 MTMR4 ADD2 ADAMTS2 FKBP1B IFITM2 UTS2B FBXW7 SLN ARID3B ACKR1 AIMP2 SPIRE2 PLXND1 MB KREMEN2 PCDHGB4 B3GNT5 SHISA3 ZNF276 TFDP1 COPZ2 ABCF1 SCX PRELID2 ANKS1A CREM PATZ1 PLEKHA2 MBD1 RALGAPA1 PPA2 HIF1AN RNF141 POLR1E HS6ST1 FBLN1 INTS3 SOCS5 SLC2A6 MTCH2 IFT22 RUFY3 ADAM12 EPHB1 IMPACT TIAM2 FOXM1 CABLES1 BEST1 GATA2 BPNT1 AGFG1 MAP3K6 SLCO3A1 IL6ST DOK4 TCHP AUTS2 BRD2 H6PD BACE1 SCYL3 PXMP4 TFIP11 VSX2 ALS2 CAMK4 JAM2 DIRAS1 HEXD PABPC1 EGFR FAP PROS1 RALGPS2 MAPK8IP2 AMER3 ADORA2B COLGALT1 TMEM45A SSBP3 RBX1 CISH GPAA1 RHOBTB1 CCL3 WDR7 GAL EEIG1 CLIP2 AP3D1 AUH DAPK2 PTDSS2 HAUS1 ZCCHC18 MCM2 ATP6V0E2 KMT5A P4HB MEOX1 TMEM119 FOXS1 TCEAL3 PTP4A1 SOBP CD164 CHCHD10 PIGF GSTT1 ARHGAP35 IGFBP3 DPEP1 HGF ATMIN PHF14 ARHGDIG TTPAL STK32B VAMP4 F8A1 CRYBG2 ESRRB CHGB PABIR2 TPD52 CRIP2 GNE ATP5PF PLOD1 SLC23A2 NLN FGF7 PLIN3 PCYOX1L SLC4A2 SMO ARHGEF3 IPO13 FCHO2 SI PIP4K2B SMOX COG8 HADH LY86 AFTPH EGFL7 B3GALNT1 SNCB TMEM120A DIRAS2 RCN3 TMEM132C GJA5 NPEPL1 CRELD1 EPRS1 PCNA SLC18A3 EZH2 BAX ABCA3 SIL1 AK1 CHFR IGSF11 NDUFA13 CASP7 PGM2 RGS17 PDK1 CMC1 PANX1 HM13 DCAF11 CDC42EP2 PHLDB1 NAMPT EIF3A BHLHE40 MIX23 COXFA4 BAIAP2L1 RAD51 EXOC4 WTIP MBOAT1 YME1L1 CACNA1H MAP6 DTX4 FYRD1 PLEKHM3 KLC2 DCAF5 PRRC2A HTRA1 DDIT4L GRAMD2B PDE1A COX6B1 MIF4GD GRIPAP1 TRAF3 UBE3C PLK3 RSPO3 GUCA1C PRKAR1A AEBP1 ECE1 SPAG9 RAB3A PRR5 EMILIN1 NFS1 MEST NCDN ECHDC3 CAVIN3 IRAK3 AKAP9 NOP53 CDKN1B PRPF38A GBP2 SNX27 MYLK MDGA2 ASB4 SERPINE2 GYS1 PAPSS2 PLEKHA4 NRROS NAPB TRIM8 SLC4A8 SARAF ASS1 COG1 P4HA1 PPP1R13B DPP4 PRKCZ PLEKHG5 GPATCH4 RNASE4 FCHO1 ZCCHC3 ADGRB3 NCEH1 PTH1R GAPDH FZD6 PLEKHF1 VAMP2 APLP2 CYP1B1 ARSB PCSK2 CHERP AK3 SPOCK1 POLR2A EFNA5 EHD1 APPL2 RHBDD2 CORO7 CXCL12 SLC2A1 CTHRC1 SLITRK1 RNF115 GABRG2 NUDT1 NUDT5 PIGQ CCDC12 PON2 MTERF4 NT5C2 GFOD2 SPAG6 MUC2 LRRC28 OGT DHX29 ARNT AAK1 ZZEF1 INSL6 EMP1 RLF LDHA SPAG16 PPP2R2C SMAP2 H1-0 ATP6V1E1 MPDU1 TCFL5 PLPP5 SCLY TMEM53 FANCL HMGA2 P3H3 ZBTB8B BICC1 SRPX GABPB1 SCG3 JAKMIP1 LENG9 TRAPPC10 KCNQ2 BBS7 SMTNL2 NFIX ADORA1 PTGIS SLC11A2 EGLN1 CFP NOVA1 PCSK9 GNAS CDON LRRC17 ASB13 SELENOM DST AP3B2 HK1 LENG1 TPI1 MLLT1 CAMK2N1 GALK1 CCDC88A CRTAC1 RPL22L1 TIMP1 WNT6 NDOR1 APC2 AMBRA1 NDRG1 SNAPIN CIART OSTM1 EIF4E TMEM50B SERPINF1 GOT2 DBI PFKL
